Paper: PMC13601228
Gene lists read by software from the paper's tables and supplementary files (Rummagene). Names were converted to human gene symbols, whatever the organism studied; row order is not kept.

Column: Table1.docx-2-Retained_feature
Genes (21): BIRC5 CBX2 CDC20 CDKN3 DEPDC1 ENSA FUS HES4 HLA-DPA1 HOOK2 HPSE2 HS3ST1 MYLK NRP1 OGN PTTG1 SERHL2 SNRNP70 SYNPO2 TIMM44 TOP2A
